Gene lists read by software from the paper's tables and supplementary files (Rummagene). Names were converted to human gene symbols, whatever the organism studied; row order is not kept.

Genes (145): A2ML1, ACBD6, ACLY, ADK, AGRN, AKAP13, ANAPC4, ANXA3, AP2A2, APIP, ARHGEF10, ATP13A1, C19orf47, CCDC137, CERT1, CMSS1, CMTM6, COL18A1, COMMD3, COMMD6, COPB1, CYFIP1, DHX16, DLAT, DNM1L, DNPH1, EIF4A1, ELP2, EMC1, EPB41L5, ERLEC1, FASTKD5, GATAD2A, GET4, GLTP, GMFB, GOLPH3, GSTK1, HERC2, HIP1, HNF1B, HNRNPDL, HNRNPF, HNRNPH2, HNRNPLL, HPRT1, HSPA12A, HSPH1, INPP5K, INTS7, ITIH2, KIF15, KIF2C, KLC4, L3HYPDH, LAMP2, LARS2, LLGL2, MACROH2A1, MAP1S, MBD3, MCM3, MLST8, MRE11, MYADM, MYH9, MYO19, NCK2, NELFE, NHERF2, NKRF, NPLOC4, OSGEPL1, OSTC, P4HB, PARD3, PBK, PCCA, PCNA, PDCD10, PDCL, PDE4D, PDS5B, PHKB, PIGT, PNISR, POLR1B, POLR1H, PSMD13, PSME2, QTRT1, RAB21, RAD51C, RBFOX2, RBM19, RCC1L, RELCH, RNASEH1, RPL26L1, RPL30, RPRD1A, RPS23, RPS6, RRM2B, SCAF1, SEC22B, SEC23B, SELENOS, SENP3, SHMT1, SMCHD1, SNRPD2, SNX17, SNX4, SPAG1, SPR, SRR, STAMBP, STT3A, STUB1, SUCLG2, SUPT16H, SURF2, SYNRG, TAP1, TEX10, TFCP2, THSD4, TIMM50, TLCD4, TMEM201, TMEM209, TMEM35B, TNPO3, TOR1A, TRMT5, UBASH3B, UCKL1, UFM1, UPF3B, VPS16, VPS35, VPS45, VPS4A, WRAP53
Column: pnas.2412990122.sd01.xlsx-IFNa2_30min_TOTAL-GENE_NAMES

Genes (113): ACTC1, ADI1, ANKRD40, ANKZF1, ASMTL, BCL9L, BLVRB, BRD4, CACUL1, CAMLG, CCS, CD44, CDC34, CDC45, CDCA3, CDK4, CEBPD, CLIC1, CLPTM1, CNP, COQ5, CPSF2, CRTAP, CTSZ, CUX1, CYB5B, CYB5R3, DAZAP1, DEK, DLGAP4, DNAH17, DNAJC3, DYNLT1, FAF2, FAS, FBL, FKBP3, FKBP4, FNDC3B, GLE1, GPI, GRPEL1, HARS2, HIBCH, HNRNPH2, HNRNPLL, HSD17B8, HSF1, IARS2, IST1, ITSN1, KAT7, LGALS3, LIN7C, MED17, MRPL53, MRPS12, MRPS21, MRPS24, MRPS33, MYDGF, NACA, NCBP2, NCBP3, NGDN, NRP1, NUMB, OSBPL9, PANK4, PAXBP1, PFKFB3, PIP4K2B, PLEC, PRKRA, PSMD6, PTMS, RABEPK, RCN1, RDH11, RNPEP, RRP8, SCP2, SDF2, SDHA, SF3B2, SLC23A2, SLC39A10, SMARCE1, SMYD5, SNAPIN, SNRNP40, SNX27, SSR4, STAM2, STAT3, SYNRG, TBC1D5, TEPSIN, TFAM, TM9SF3, TMED1, TMEM179B, TRIR, TRMT61B, TUBB3, VDAC3, VTI1B, VWA8, WDR3, WRAP53, XPC, XRCC5, ZNF512B
Column: pnas.2412990122.sd01.xlsx-IFNa2_90min_TOTAL-GENE_NAMES

Genes (184): ADPRS, AGL, ALG13, ANKRD40, ANXA6, APOL2, ARID2, ARPC1A, ATP13A1, AVL9, BCAS3, BCL2L1, BPHL, CARS2, CASP7, CCND3, CDK11B, CDK2, CEBPB, CEBPD, CEMIP2, CERT1, CHERP, CLASP2, CLIC1, CLP1, CMC2, COG1, COG4, COPS4, COPZ1, CSNK2A2, CTDSPL2, CTR9, CXCL5, CYP24A1, DAB2, DCBLD2, DDX19A, DDX23, DNAJA1, DPY19L1, DTX3L, EEF1B2, EIF3A, EIF4A1, EXOC1, EXOC2, F11R, FAM3A, FGA, FGB, FGD6, FGG, FLAD1, FOSL2, GPATCH4, HBS1L, HLA-C, HMGA1, HNRNPF, HSPA12A, HSPH1, IFI35, IFIT1, IFIT2, IFIT3, IFITM2, IGSF3, IRF1, IRS2, ISG15, ITPK1, KIF15, LARP1, LARP4B, LGALS3, LGALS3BP, LLGL1, LYPLA1, LYRM4, MACROH2A1, MAN1B1, MAPK3, MAPRE3, MCCC1, METTL1, MICU1, MNAT1, MPHOSPH10, MTA1, MX1, MYD88, NADSYN1, NAP1L1, NCOA7, NDUFAF4, NDUFC2, NMI, NNMT, NOP56, NOP58, NR6A1, NRP1, NSD2, NT5C3A, OAS1, OAS3, OTUD4, PAFAH1B3, PARP14, PGM2, PLCG1, PLSCR1, PPIP5K2, PPP2R5D, PPWD1, PRDX4, PRDX6, PRP4K, PSMA1, PSMB8, PSMB9, PSME1, RAB12, RBM25, RBM34, RBMS1, RBPMS, RCC1L, REPIN1, RIGI, RNF213, RPL13, RPL17, RPL19, RPL26, RPL7A, RPS25, RPS5, RPS6, RPS6KA5, RPUSD3, RUVBL1, SAP130, SCAMP3, SCRN2, SERPINE1, SFXN1, SHPK, SLC12A4, SLC12A9, SLTM, SNCAIP, SNRNP70, SNX2, SPTLC1, SSNA1, SSR1, STAMBP, STAT1, STAT2, STX17, TAP1, TAP2, TCF25, TCOF1, TIMELESS, TM9SF4, TMOD3, TOLLIP, TOX4, TPBG, TRAFD1, TRIM21, TRIM25, TXNDC17, UBA2, UBA3, UBE4A, UTP23, VPS36, ZC3HAV1, ZNFX1
Column: pnas.2412990122.sd01.xlsx-IFNa2_4h_TOTAL-GENE_NAMES

Genes (43): AAAS, ABHD17B, ADK, AP3D1, BNIP3L, C19orf47, CASP8, CCDC22, CIT, COQ8A, DCAF7, EXOSC1, FBXO2, FLOT2, GYS1, HIP1, IFT74, LRRC14, MLPH, MRPS11, MYLK, NCSTN, NECTIN2, NF1, NTAQ1, OCIAD1, OMA1, PPIP5K2, PUM1, RAB21, RAB34, RABIF, SCAMP3, SLC33A2, SMCHD1, SNUPN, SPTLC1, SRR, STAMBP, TFG, TMEM201, UQCC5, ZNF787
Column: pnas.2412990122.sd01.xlsx-IFNb_30min_TOTAL-GENE_NAMES

Genes (112): AK1, AK2, ANKRD17, AP1G2, ARID2, ATG3, BCAP29, C12orf43, CAMSAP2, CASP3, CASP7, CD46, CDC20, CDK12, CEBPD, CIAO2A, CIRBP, CPSF2, CSTF3, CXCL5, CXXC1, DDT, DENR, DHX33, DLG1, DYNLT1, FADD, FBL, FBXO2, FKBP4, FUCA1, GATD1, GLYR1, GPATCH8, HDHD2, HIBCH, HSPA12A, HUS1, INPPL1, INTS13, INTS2, KIF15, KIFC1, KYNU, LAMTOR3, LMF2, LTV1, MAP4K5, MEMO1, METTL15, MFN2, MOCS2, MRPL13, MRPS21, MSRB3, MTG1, MTIF2, NAA25, NCBP3, NCOR1, NDUFA6, NEDD4L, NR0B1, NUDT19, NUP43, PAXBP1, PHPT1, PIGK, PLP2, PM20D2, PNKP, POMP, PPID, PRKD2, PRP4K, PRPSAP1, PSEN1, RAB3A, RBM47, RFLNB, RLIG1, RPL28, RPL35A, RPL7L1, SEC24B, SF3A2, SKA3, SLC2A14, SLC44A1, SMARCA2, SMYD3, SNF8, SNRNP40, SP100, SRSF1, STAT3, SULT2B1, TAPBP, TBL3, TEFM, TES, TFAM, THOC5, TMBIM6, TMED5, TXNDC12, UQCRC2, VARS2, VPS36, WAC, WRAP53, XRCC1
Column: pnas.2412990122.sd01.xlsx-IFNb_90min_TOTAL-GENE_NAMES

Genes (150): ACP2, AGL, ALG13, ANXA6, AP1M1, AP3D1, APOL2, ASAP1, ASCC2, BCKDHB, CASP7, CD81, CDK2, CEBPB, CEBPD, CNOT9, CNP, COASY, CXCL5, CYP24A1, DCBLD2, DDX23, DHRSX, DLG5, DNAJA1, DPY19L1, DSCC1, DTX3L, EEF1B2, EIF2B3, EPHX2, FAHD2B, FGB, FGG, FMNL3, FNDC3B, FOSL2, GBF1, GLE1, GPATCH4, GPC1, GPD2, GTF2H2, H3-7, HDAC1, HGH1, HMGA1, HSPE1, IFI35, IFIT1, IFIT2, IFIT3, IFITM2, IMP3, INO80E, IREB2, IRF1, IRS2, ISG15, ITIH2, ITPA, LETM1, LGALS3BP, LRWD1, MAPRE2, ME2, MMS19, MRPL13, MRPL43, MRPS15, MTA3, MX1, MYD88, NABP2, NAP1L1, NCOA7, NDUFB4, NIPBL, NMI, NRP1, NSD2, NT5C3A, NUCKS1, OAS1, OSBPL8, PARP14, PEX5, PGP, PLCG1, PLSCR1, PNN, PPFIBP1, PPP4R2, PRCC, PRKAB1, PRP4K, PRPF38A, PSME3, RBM25, RBM26, RBMS1, RIC8A, RNASEH2B, RNASEH2C, RPL13, RPL26, RPL7A, RPP25, RPS10, RPUSD3, SAMM50, SCAF11, SCARB1, SCRN2, SCYL1, SERPINE1, SH3GLB2, SHKBP1, SLC12A4, SLFN11, SMARCAD1, SNRPE, SPCS1, SPTLC1, SRP14, SRRM1, SSNA1, STAT2, SVIL, TAP1, TAP2, TCF25, THSD4, TMEM256, TOLLIP, TOX4, TPX2, TRAFD1, TRIM21, TRIM25, TSPYL5, TXNL4B, UBE2D1, UBE2L6, UBE4A, UBR7, WDR26, ZC3HAV1, ZFP36L2, ZNFX1
Column: pnas.2412990122.sd01.xlsx-IFNb_4h_TOTAL-GENE_NAMES

Genes (115): ACBD6, ADK, AFAP1, AGRN, AKAP13, ALG1, AMPD2, ANKRD28, AP2A2, APRT, ARHGAP35, ATG5, BICC1, BNIP3L, BRD3, BYSL, C11orf68, C5orf22, CCDC137, CCDC22, CCDC86, CDC42BPB, CEP55, CMSS1, COG5, CYBA, DCUN1D1, DDX31, DIAPH2, DLGAP5, DNAJA3, EIF2B2, EIF4A1, ELOVL7, EML1, EPB41L5, ERLEC1, FADS2, FAHD1, FAM241B, FMR1, FPGT, FRG1, FTO, GAN, GATAD2B, GLTP, GSK3B, HIP1, INPP5K, INTS7, ITIH2, KCTD5, KIF15, KIF1C, LAMTOR4, MAP7D1, MAPK14, MBD3, MMUT, MRPL18, MRPL9, MTA1, MTMR9, MZT2A, NAA35, NDUFV2, NPLOC4, NRP2, PANK2, PBDC1, PDCD2L, PDE4D, PDS5B, PFDN1, PHF14, PIN1, PKM, PKP4, PM20D2, POF1B, POLE, POLR1H, PPP1R13L, PPP5C, PRKAR2A, RNASEH1, RPL19, RRAGC, RRM2B, RRS1, SACK1H, SEC22B, SHC1, SHMT2, SLC12A7, SMARCB1, SMCHD1, SRCAP, TACC2, TAF7, TCP11L1, TFCP2, TGFBI, THSD4, TIMM50, TLK1, TMEM209, TUBB2A, UBASH3B, UMPS, VTA1, WDR26, ZDHHC5, ZNF787
Column: pnas.2412990122.sd01.xlsx-IFNw_30min_TOTAL-GENE_NAMES

Genes (93): ABHD10, ALDH3A2, ANAPC1, ARL2BP, ARL8B, ASCC3, BCAP29, BLMH, CCN1, CD46, CDCA3, CDK4, CEBPD, CHMP4B, COG2, CPSF2, CUX1, CXCL5, DAZAP1, DHX33, DNAH17, EED, EIF2B1, ERP44, FCHO2, FIS1, FLII, G3BP2, GHITM, GLO1, GLS, GOLM2, GOLT1B, GPAA1, GPATCH8, GPX2, HNF1B, INTS13, KIF1B, KPNA3, MAP4K4, MAP4K5, MMUT, MRPS21, MRPS24, MRPS33, MRPS5, MRTFB, MTCL1, MTG1, MTREX, NANS, NCOR1, NIPSNAP2, NUP43, ODR4, P3H1, PFKL, PHIP, PRKCI, PRKD2, RAB3A, RAD51C, RDH13, RING1, RPL28, RPS17, SARS2, SCPEP1, SLAIN2, SMYD3, SNX27, SSR4, STAG2, STAMBP, STAT3, SYPL1, TBC1D10B, TBL3, TEFM, TES, TFAM, TFCP2, THADA, TM9SF4, TPMT, TRIM26, TSPO, TWF1, UQCRC2, VARS2, VTI1B, WAC
Column: pnas.2412990122.sd01.xlsx-IFNw_90min_TOTAL-GENE_NAMES

Genes (146): ACP2, ANP32E, APOL2, ARID4B, ARL1, ARL6IP4, ASAP1, B4GALT4, BCAS2, BICDL1, BPHL, CAPNS1, CARNMT1, CASP7, CCNH, CD59, CDK2, CEBPB, CEBPD, CEBPZ, CIT, CNPY2, CXCL5, CYP24A1, DDX50, DLG5, DNAJC3, DNAJC5, DPP9, DTX3L, EDC4, EEF1D, ERI3, FGA, FGB, FGG, FNDC3B, FOSL2, FZD7, GAK, GNL3L, GPC1, HDHD3, HMGA1, HNRNPAB, IFI35, IFIT1, IFIT2, IFIT3, IFITM2, IK, INO80E, INTS13, INTS3, IRF1, ISG15, KCTD5, LGALS3BP, LMAN1, LRRC8D, LUC7L3, LYAR, MAN1B1, MIPEP, MRPS34, MX1, MYD88, NAPG, NCOA7, NDUFB7, NF1, NFKBIB, NMI, NNMT, NOP53, NRP1, NSD2, NT5C3A, NUCKS1, OAS1, OAS3, OGFR, PAIP1, PAK2, PARP14, PCBP1, PGP, PI4KA, PKP2, PLSCR1, POLR1B, PPHLN1, PPP4R2, PRAF2, PRP4K, PTCD3, RAPGEF2, RBM25, RBM27, RBM34, RICTOR, RIMOC1, RPA3, RPL26, RPS15, RPS26, RPS6KA5, RPUSD3, RRBP1, SAMM50, SART1, SCRIB, SERPINE1, SH3GLB2, SHARPIN, SHKBP1, SHPK, SNRNP70, SRRM1, SRSF6, STAT2, STAU1, STIM1, STK39, SUCLG2, SVIL, TAP1, TAP2, TCOF1, TIMM44, TIPIN, TMED1, TMX3, TRAFD1, TRIM21, TRIM25, TSFM, TTC19, UBE2A, USP39, UTP3, VPS50, XPOT, ZC3H15, ZC3HAV1, ZNFX1
Column: pnas.2412990122.sd01.xlsx-IFNw_4h_TOTAL-GENE_NAMES

Genes (109): ABHD17B, ACTR2, ADSS2, AIMP2, AP2A2, AP3D1, APRT, ARL8A, ARPC5, CCDC137, CDR2L, CERT1, COMMD6, COPG1, CSTF1, DCUN1D1, DMXL2, ECHDC1, EPB41L5, ERCC6L, ERLEC1, ERO1A, EXOSC1, EXOSC10, FAHD1, FTO, GALM, GAN, GEMIN5, GEMIN8, GLTP, GPX8, HAUS3, HIP1, HMGCL, HNRNPUL2, IFT74, INPPL1, INTS7, ITCH, KIF2C, KNTC1, LDAH, LMAN1, MACROH2A1, MAP2K2, MAP7, MAT2A, MPG, MRPS2, NAA30, NECAP1, NEDD1, NF1, NIBAN2, NPLOC4, NUDCD3, OGA, PACS1, PARG, PDE4D, PIK3R4, PIN1, PINX1, PKP2, PLCB4, PNO1, PPIP5K2, PPP1R8, PRDX5, PRIM2, PRKAR2A, QDPR, QSER1, RAB12, RAB14, RAB18, RAB27B, RAB6A, RABGGTB, RBM33, RDH14, RHOC, ROMO1, RPS6KA1, SCAMP3, SEC23B, SHMT1, SLC25A22, SMCHD1, SNUPN, STK4, SULT1A1, SYMPK, TAF7, TM9SF4, TOMM6, TOR1AIP1, TRAPPC12, TRMT112, TRMT5, TSPYL1, TUBB2A, TUBB4A, USP32, UTP23, VAPA, WBP4, WDR47
Column: pnas.2412990122.sd01.xlsx-IFNg_30min_TOTAL-GENE_NAMES

Genes (134): ABRAXAS2, AFG2A, AIP, AK2, ARFIP1, ARHGAP5, ARMC1, ATG16L1, ATG3, ATRN, ATXN3, BCAM, BCL10, BOLA3, CACUL1, CCS, CDC34, CDCA3, CDK12, CDK4, CHCHD5, CHMP4B, CLTB, CMAS, COG2, COX7A2, CPSF6, CTPS2, CTSA, CUL3, CUTA, CYP24A1, DDOST, DHX33, DLG1, DNPEP, DTYMK, EED, EIF2B1, EIF4G3, EMC1, EXOC6, EXOC7, EXOG, EXOSC6, FUCA1, GALNT7, GANAB, GGPS1, GLCE, GNA13, GNPAT, H1-2, HERC1, HIBCH, HSF1, IFNG, IGFBP3, IGSF3, INTS2, ITPK1, ITSN1, KCTD5, KIF15, KRAS, LTV1, MAFG, MAPK1, MED17, MLYCD, MPP1, MRPL33, MRPS23, MRTFB, MTIF2, NDE1, NDUFAF4, NELFCD, NT5DC3, NUP43, PELO, PLPBP, PNKD, PNKP, POLR2M, POMP, PPME1, PPP4R3B, PRKD2, PRP4K, PRUNE1, PSMA5, PSMD4, QKI, RABGEF1, RANBP10, RBBP5, RBM27, RFLNB, RLIG1, RPL7L1, RPRD1B, RSPRY1, SCAF1, SCAMP3, SELENOF, SLC1A4, SLC25A15, SNAPIN, SNTB2, SRSF7, STAM, STAM2, STAMBP, STRA6, SYNRG, TAF6, TAOK3, TFCP2, TMEM87B, U2AF1, UBE2F, UBXN6, UNC119, UNC45A, UQCRC2, USP16, VPS11, VPS26B, VRK2, WDR44, XRCC1, ZNF512B, ZNHIT6
Column: pnas.2412990122.sd01.xlsx-IFNg_90min_TOTAL-GENE_NAMES

Genes (346): ABCE1, ACO1, ACOT9, ACP1, ACY1, ADPRS, AGL, AK2, ALG8, ALKBH5, ANAPC2, ANKHD1, ANXA6, AP3B1, AP3D1, AP4M1, APEH, APMAP, APOL2, ARFIP1, ARFIP2, ARID1B, ARL6IP4, ARPC1A, ARPC3, ATG13, ATP5MG, AVL9, BCLAF1, BICDL1, BLOC1S2, BORCS7, CARS2, CASP7, CCAR1, CCT8, CCZ1B, CD276, CD59, CD99L2, CDK11B, CDK7, CEBPB, CEBPD, CEP170, CFDP1, CHAMP1, CHD3, CHMP2A, CLASP2, CLPX, CLTC, CNOT9, COPS4, CPSF7, CTR9, CTSL, CUL5, CXCL5, DAB2, DCBLD2, DCDC2, DDRGK1, DDX23, DDX31, DDX46, DHPS, DHRSX, DHX15, DIS3L2, DLGAP4, DNM2, DNTTIP2, DPP3, DPP9, DPY19L1, DTX3L, EEF1A1, EEF1B2, EEF1D, EIF1B, EIF3A, EIF5B, ELP2, ELP4, EML4, EP400, EPS15L1, ESYT1, EXOC6, FADS2, FANCI, FBXO22, FGD6, FNDC3B, FOSL2, FXR2, GCA, GLRX3, GMPR2, GNAI3, GNL3, GPATCH4, GRPEL1, GTF3C5, GTPBP10, GTPBP4, H1-10, H1-5, H2AC20, H3-7, HACL2, HFE, HGH1, HMBS, HMGA1, HNRNPH1, HNRNPK, HNRNPU, HSPE1, IFI35, IFIT3, IPO11, IPO9, IRF1, ISG15, ISOC1, ITIH2, ITPA, ITPK1, JUP, KCTD5, KIRREL1, KNOP1, KTN1, LARP4, LARP7, LCLAT1, LDLR, LIMD1, LUC7L2, LUC7L3, LYAR, MACROH2A1, MAP2K1, MAP2K4, MAPRE2, MAPRE3, MATR3, MGST2, MICAL2, MIPEP, MLEC, MLF2, MMS19, MOGS, MOV10, MRPL27, MRPL33, MRPL37, MRPL43, MRPL57, MRPS15, MRPS30, MRPS7, MTA1, MTDH, MVP, NAA38, NAE1, NCOA7, NDUFA13, NDUFB9, NDUFC2, NECAP1, NF1, NFU1, NGDN, NHERF1, NIPA1, NMI, NOL10, NOP10, NOP53, NOP56, NOP58, NPEPPS, NRP2, NSA2, NSUN5, NUCKS1, OTUD4, PARP14, PARP4, PARVA, PDCD10, PDHA1, PDLIM1, PFKM, PGP, PHIP, PITRM1, PLCB3, PLCG1, PLSCR1, PNN, POLE4, POLR1B, PPCS, PPP1R12A, PPP2R2A, PRKAA1, PRP4K, PRPF38A, PRRC2A, PSIP1, PSMA5, PSMB9, PSMC1, PSMD4, PTPN11, RAB1A, RAB6A, RBM14, RBM25, RBM27, RBM3, RBM34, RBM47, RBMS1, RBSN, RELB, REPIN1, RIC8A, RIMOC1, RPL10, RPL12, RPL13, RPL15, RPL19, RPL21, RPL23A, RPL26, RPL27, RPLP2, RPP25, RPRD2, RPS10, RPS20, RPS25, RPS6, RPS9, RRP1, RRP15, RRP1B, RSL1D1, SAP130, SARAF, SART1, SCAF11, SCAMP4, SCRN2, SEC23A, SEC31A, SERBP1, SERPINA7, SERPINE1, SF3B2, SFXN1, SGPP1, SHKBP1, SIL1, SLC1A4, SLC25A10, SLC39A11, SLTM, SMAD2, SNAPIN, SNX1, SNX2, SPCS1, SPRYD4, SPTLC1, SREK1, SRRM1, SRRM2, SSR1, STAMBP, STAT2, STRN4, SURF6, TAF6, TAF6L, TAP1, TAP2, TBC1D20, TCF25, TCOF1, THUMPD3, TIMM9, TMBIM1, TMEM205, TMEM256, TMEM263, TMEM41B, TNS3, TOMM20, TOP1, TRAFD1, TRIM21, TRIM25, TRMT5, TRMT61A, TSSC4, TTC5, TTI1, TUBA1C, TXNDC17, TXNL4B, UBQLN1, UBR7, ULK3, USP16, USP19, UTP23, UTP25, VAPA, VASP, VCPIP1, VPS18, VPS53, WARS1, WDR77, XIAP, XPC, XTBD1, YES1, YTHDF3, ZBED1, ZC3H14, ZC3HAV1, ZFP91, ZFPL1, ZFYVE16, ZNF512, ZNFX1
Column: pnas.2412990122.sd01.xlsx-IFNg_4h_TOTAL-GENE_NAMES

Genes (269): A2ML1, AAGAB, AARSD1, ABCB6, ACADVL, ACOT13, ADPRS, ADSL, AGAP2, AGRN, AIFM2, AK6, AKAP13, AMPD2, ANKRD52, ANP32B, AP1G1, AP2A2, APIP, APRT, ARHGAP29, ARHGAP35, ATXN3, AVEN, BLMH, BUD23, C19orf47, CAMK1, CAND1, CAV1, CCDC22, CCNT1, CCS, CDIPT, CMC1, CMTM6, CNBP, COASY, COPS5, CRIM1, CSNK2A2, CSNK2B, CYBA, CYC1, DAP3, DCAF7, DCTN5, DCUN1D1, DDX47, DHX16, DLGAP5, DNM1L, DNPH1, ECPAS, EDC4, EED, EEF1D, EEF1E1, EIF4B, ENDOD1, ENSA, EPB41L5, EPN1, ERAP1, ERLEC1, EXOC6, FAM241B, FBXL18, FBXO4, FBXO7, FPGT, FTL, FUNDC2, FZD7, GAPVD1, GATAD2B, GEMIN5, GEMIN8, GFUS, GLMN, GOLPH3, GTF3C4, H1-0, H3C1, HEXB, HIKESHI, HIP1, HNF1B, HSPA14, IL6ST, ILF2, INPP5K, INTS7, ITCH, JMJD6, KIF18B, KIF22, KPNA3, LAGE3, LARP1, LARP4B, LARS2, LDAH, LRRC59, MAGOH, MAP2K2, MAPK1, MIEN1, MIPEP, MLF2, MPC2, MRPL21, MRPS10, MRPS11, MRPS23, MSI2, MTHFS, MTPN, MYD88, MZT2A, NAA35, NAE1, NARS2, NCK2, NCSTN, NDUFA12, NDUFA5, NDUFV3, NEDD1, NKRF, NLE1, NLN, NOLC1, NPLOC4, NRP2, NTPCR, NUDT21, NUP85, ODR4, OGA, OSGEPL1, PBK, PCCA, PCYT2, PDCL, PDE4D, PDS5B, PFKL, PGM2, PHF14, PHF5A, PI4KA, PLEC, PLOD1, PLRG1, PM20D2, PNP, POLR1G, POLR1H, PPP1CC, PRKAR2A, PRPF31, PRUNE1, PSMD11, PSMD5, PTDSS2, PTPA, PTPN9, PUM1, PYM1, QTRT2, RAB5B, RAB5C, RAVER1, RBFOX2, RELCH, RER1, RHBDF2, RIOX2, RNF113A, RNF5, RPL17, RPL19, RPL22L1, RPL23, RPL35, RPP38, RPRD1A, RRAGC, RRM2B, RWDD4, S100A3, S100A8, SACK1H, SAMM50, SCAMP3, SCYL1, SCYL2, SDF2, SDHC, SEC22B, SEC31A, SEPTIN7, SERBP1, SHC1, SHMT1, SHMT2, SLC12A7, SLC22A3, SLC25A13, SLC49A4, SMCHD1, SNRPD2, SNUPN, SNX17, SORBS3, SPAG7, SPTLC1, SRP14, SRP72, SRRM1, SSRP1, SYMPK, TAP1, TCOF1, TEAD1, TFAM, TFCP2, TFG, THOC2, THYN1, TIAL1, TIMM10, TIMM50, TLCD4, TLK1, TMEM201, TMEM209, TMEM33, TMEM35B, TOM1, TOP2B, TRAPPC12, TRAPPC5, TRIM24, TRMT1, TRMT10C, TRMT112, TRMT5, TSFM, TUBB2A, TUBB4A, TYMP, UBASH3B, UMPS, UROS, UTP23, VKORC1L1, VPS35, WARS1, WBP4, WRAP53, WWC3, YJU2, YLPM1, YME1L1, ZMYND8, ZNF787, ZNHIT2
Column: pnas.2412990122.sd01.xlsx-IFNl1_30min_TOTAL-GENE_NAMES

Genes (51): AK1, ALG3, ANKRD17, ASCC3, ATPAF2, CACUL1, CDCA3, CDK4, CIP2A, CNPY3, CUX1, DAZAP1, DIS3, DTX3L, DUSP12, EIF2B1, FAF2, FDX1, GNAI2, HCFC1, HERC1, HNF1B, HPF1, IFNL1, INCENP, KIF11, LSM8, MOB1B, MYH14, NCOR1, NELFCD, NEMP1, PDHX, PNKP, PTPRA, RPL11, RPS19BP1, SLAIN2, SMARCE1, SP100, STEEP1, STRA6, SULT2B1, SYNRG, TDRD7, TEPSIN, TIMM8A, VPS51, WRAP53, ZNF687, ZNHIT6
Column: pnas.2412990122.sd01.xlsx-IFNl1_90min_TOTAL-GENE_NAMES

Genes (842): AACS, ABCC1, ABCC2, ABCD3, ABCF3, ACAD10, ACADM, ACAT1, ACD, ACO1, ACOT7, ACOT9, ACP1, ACSL1, ACTN4, ACTR2, ADA, ADAM10, ADD3, ADISSP, AFG2A, AGL, AGO2, AGTRAP, AHCTF1, AHCY, AHI1, AHNAK, AIFM2, AK2, AKR1C2, AKT1, ALDH5A1, ALG13, ALG8, AMPD2, ANKRD28, ANXA6, AP1M1, AP2M1, AP3B1, ARFIP1, ARFIP2, ARHGEF2, ARID1B, ARL6IP4, ARPC1A, ARPC3, ARPP19, ARSL, ASAP1, ASRGL1, ATAD2, ATE1, ATP1A1, ATP1B1, ATP2B1, ATP2C1, ATP5F1B, ATP5F1D, ATP5ME, ATP5MG, ATP5MK, ATP6V0A2, ATP6V0D1, ATP6V1A, ATP6V1H, ATRX, ATXN3, AVL9, BAX, BCAP31, BCLAF1, BICDL1, BLOC1S2, BOD1, BOLA2, BORCS6, BPHL, BROX, BSG, BZW2, C15orf40, C1orf122, C5orf22, CAB39, CACYBP, CALM1, CANX, CARHSP1, CARS2, CASP7, CBR4, CCDC124, CCDC25, CCDC6, CCDC86, CCNL1, CCT8, CD2BP2, CD44, CD46, CD55, CD59, CD63, CDC50A, CDCA5, CDH1, CDK11B, CDV3, CEBPD, CELF1, CEP170, CHAF1B, CHD8, CHLSN, CHMP1B, CHMP2B, CHMP6, CHORDC1, CHRAC1, CKAP5, CLASP1, CLASP2, CLASRP, CLPP, CLPX, CLTB, CMC1, CMTM6, CNBP, CNOT10, CNP, COA6, COA7, COMTD1, COPB2, COPS7A, COQ5, CORO1C, COX15, COX5B, COX7A2, COXFA4, CPSF1, CS, CSDE1, CSE1L, CSNK2A2, CSTF2, CTDP1, CTDSPL2, CTR9, CTSA, CTSB, CTTN, CUL5, CYBRD1, CYP20A1, DAB2, DAD1, DBR1, DCAKD, DCDC2, DCPH1, DCTD, DCTN4, DCTN5, DCUN1D5, DDA1, DDB1, DDRGK1, DDX10, DDX17, DDX23, DDX27, DDX41, DDX50, DDX54, DHRSX, DHX15, DHX32, DHX33, DHX38, DHX9, DICER1, DIP2B, DLGAP4, DLST, DMTN, DNAJA2, DNAJB12, DNAJB6, DNAJC3, DNM1L, DNM2, DNTTIP2, DPP3, DPY19L1, DTD1, DTX3L, EED, EEF1A1, EEF1A2, EEF1D, EIF1AX, EIF2B3, EIF2S3, EIF3A, EIF3B, EIF3E, EIF3J, EIF3L, EIF4A3, EIF4B, EIF4E, EIF5B, EIPR1, ELP2, EML4, ENAH, ENOPH1, ENSA, EPB41L2, EPRS1, EPS15L1, ERAP1, ERG28, ERI1, ETFA, EXOC2, EXOC6, EXOSC1, EZR, FADS1, FAHD1, FAM107B, FBXO22, FILIP1, FKBP10, FKBP15, FKBP1A, FKBP2, FMR1, FNDC3B, FOSL2, FUBP3, FUS, FXN, FXR2, FYCO1, GADD45GIP1, GAK, GALK1, GALM, GALNT1, GALNT7, GANAB, GATAD2B, GCC2, GCDH, GCLC, GDI1, GEMIN4, GFM1, GFUS, GIGYF2, GINS3, GLUD1, GMPPB, GNAI1, GNAI2, GNAI3, GNAQ, GNL3, GNL3L, GNPAT, GOLGA4, GOLGA5, GORASP2, GPATCH4, GPI, GPRC5B, GSK3B, GSS, GTF3C3, GTF3C5, GTPBP4, H1-10, H1-5, H2AC21, H2BC12L, H3-7, HAGH, HDGFL2, HDLBP, HFE, HGS, HGSNAT, HMBS, HMGA1, HMGA2, HMGB2, HMGN1, HNF1B, HNRNPF, HNRNPK, HNRNPM, HNRNPU, HPGD, HPS6, HSD17B10, HSDL1, HSP90B1, HSPA5, HSPA9, HSPE1, HTRA1, HTRA2, HYPK, IFIT3, IFITM2, IFT25, IK, IL6ST, IMPDH1, INPP1, INPP4A, IPO11, IQGAP1, ISCA1, ISCU, ISG15, ISOC1, ISOC2, ITGB1, ITIH2, ITPA, ITPK1, ITPR3, JPT1, JUND, KARS1, KDM2A, KGD4, KIFBP, KIRREL1, KLC2, KNOP1, KNSTRN, KPNA6, KTI12, KTN1, LAP3, LARP7, LASP1, LCLAT1, LEMD3, LGALS8, LHFPL2, LIMCH1, LIMD1, LIN7C, LLPH, LPP, LRBA, LRRC57, LRRC8D, LRWD1, LSM14A, LUC7L2, LUC7L3, LYAR, LYPLA1, MACF1, MACROD1, MACROH2A1, MACROH2A2, MAD2L1, MALT1, MAN2B1, MAP2K4, MAP7D1, MAPRE1, MAPRE2, MAPRE3, MAT2B, MB, MCRIP1, MCTS1, ME1, MECP2, MED17, MED31, MESD, METAP2, METTL16, MGME1, MGST1, MICOS13, MICU2, MIPEP, MLEC, MPHOSPH10, MRFAP1, MRGBP, MRPL12, MRPL27, MRPL33, MRPL37, MRPL39, MRPL43, MRPL47, MRPL49, MRPL57, MRPS10, MRPS14, MRPS15, MRPS18A, MRPS18B, MRPS25, MRPS28, MRPS30, MSMO1, MT-ND1, MT-ND3, MT-ND4, MTARC2, MTDH, MTHFD1, MTIF2, MTPAP, MYD88, MYDGF, MZT1, NAA25, NACA, NADK2, NAT10, NCBP1, NCEH1, NCKAP1, NCOA3, NDUFA11, NDUFA3, NDUFAF4, NDUFB11, NDUFB9, NDUFS6, NEBL, NECAP1, NENF, NFKBIB, NGDN, NIPA1, NIT1, NKRF, NMD3, NME1, NME3, NMI, NNT, NOL10, NOMO2, NOP16, NOP2, NOP53, NOP56, NOP58, NR3C1, NRP2, NSA2, NSD2, NSL1, NSMCE4A, NT5DC2, NUCKS1, NUDCD1, NUP155, NUP88, NUP98, NVL, NXF1, OAS1, OAS3, OCIAD2, OGT, OS9, OSGEP, OSTC, OTUD4, OVCA2, P4HA1, P4HA2, PA2G4, PAICS, PAIP1, PARK7, PARVA, PBDC1, PCBP2, PCID2, PCIF1, PCNP, PCYT1A, PDAP1, PDCD10, PDCD5, PDCL3, PDHA1, PDIA6, PDLIM1, PDLIM2, PDS5B, PDXDC1, PEBP1, PFDN5, PFKL, PFKM, PFN2, PGLS, PGM2, PGM3, PGP, PGRMC2, PHACTR4, PHC3, PITRM1, PLGRKT, PLIN3, PLRG1, PMPCB, PNPT1, POLA1, POLE3, POLE4, POLR1A, POLR1B, POLR1G, POLR2A, POLR2H, POLR2L, POLR2M, PON2, POP1, PPA1, PPM1A, PPP1R12A, PPP1R14A, PPP2R5C, PPP2R5E, PPP6C, PRAF2, PREB, PRKAA1, PRP4K, PRPF31, PRPF38A, PRRC2A, PSIP1, PSMA7, PSMB5, PSMC1, PSMD4, PSMD8, PSMD9, PSME1, PSME4, PTDSS1, PTGR1, PTK2, PTPN9, PUF60, PXN, PYCARD, PYCR1, PYCR3, PYM1, QDPR, QPCTL, QTRT1, RAB13, RAB14, RAB2A, RAB32, RAB34, RAB3GAP1, RAB4B, RAB6A, RABGAP1, RANBP10, RAP1A, RBBP7, RBM25, RBM27, RBM28, RBM34, RBMS1, RBX1, RCC2, RCCD1, RCOR1, RELB, REXO4, RIMOC1, RMDN3, RNF114, RNF40, ROMO1, RPA1, RPA2, RPAP3, RPL10, RPL15, RPL18, RPL18A, RPL19, RPL21, RPL22, RPL23A, RPL26, RPL27, RPL29, RPL34, RPL35, RPL37A, RPL7, RPL7A, RPS10, RPS14, RPS15, RPS19BP1, RPS21, RPS23, RPS24, RPS26, RPS27, RPS27A, RPS3, RPS6, RPS6KA3, RPS8, RPS9, RRBP1, RRP1, RRP15, RRP1B, RRP9, RRS1, RSL1D1, RTN4IP1, RTRAF, RUVBL2, SACK1H, SAFB2, SAP130, SAP30BP, SART1, SCAF4, SCP2, SDC1, SDF4, SDHA, SDHD, SEC14L2, SEC16A, SEC23A, SEC31A, SEC62, SEPTIN10, SERBP1, SERPINH1, SETD1A, SF3B2, SF3B3, SF3B5, SFXN1, SFXN3, SGTA, SH3GL1, SH3GLB2, SH3PXD2B, SHKBP1, SIGMAR1, SIL1, SIPA1L3, SKA3, SLC23A2, SLC30A5, SLC39A11, SLC39A14, SLTM, SMAD2, SMAD3, SMARCC2, SMC1A, SMC4, SNAP25, SNX2, SP1, SPAG7, SPRYD7, SPTBN1, SREK1, SRP72, SRP9, SRRM2, SRSF1, SRSF2, SRSF6, SRSF9, SSR1, ST13, STAMBP, STAT2, STAT5B, STK38, STK39, STMN1, STRN4, STX2, STX8, SUMF2, SURF1, SURF6, SYPL1, TACC1, TACO1, TAOK1, TBC1D20, TBCA, TBK1, TBL1XR1, TCF25, TCOF1, TCP11L1, TDRKH, TENT4B, TERF2IP, TESC, TIMM13, TIMM8A, TIMM9, TKT, TLCD1, TM4SF20, TM9SF1, TMBIM1, TMED4, TMEM126A, TMEM165, TMEM167A, TMEM184C, TMEM192, TMEM205, TMEM214, TMEM237, TMEM256, TMEM263, TNPO1, TNPO2, TNS3, TOP1, TPM4, TPP2, TPR, TRAPPC6A, TRIM21, TRIM25, TRIM4, TRIP12, TRMT10C, TRMT5, TRRAP, TSGA10IP, TSPYL5, TSR3, TST, TTC5, TTI1, TXNDC17, TXNL4B, TXNRD1, UBA3, UBE2D3, UBE2M, UBE2O, UBE2V1, UBFD1, UBQLN1, UBQLN4, UBR3, UBXN6, UFC1, UFL1, UFSP2, ULK3, UPP1, UQCRC1, USP5, USP8, USP9X, UTP23, VAMP8, VANGL1, VAPB, VARS1, VASP, VBP1, VCL, VDAC1, VDAC3, VKORC1, VKORC1L1, VMA21, VPS13C, VPS18, VPS26A, VPS26B, VPS28, WARS1, WASF2, WDR48, WDR5, WDR75, WDR77, XIAP, XTBD1, YBX3, YES1, YIF1A, YPEL5, YRDC, YTHDC1, ZC3H14, ZC3HAV1, ZDHHC13, ZFPL1, ZFR, ZNF512, ZNF638, ZNFX1
Column: pnas.2412990122.sd01.xlsx-IFNl1_4h_TOTAL-GENE_NAMES

Genes (111): ADD2, AFDN, AHNAK, AKT1S1, ALKBH5, ANKS1A, ANXA2, ARHGAP21, ASXL2, ATRX, ATXN2L, BAD, BCKDHA, BOD1L1, BRAF, CBX4, CCNK, CDK12, CEP170, CEP170B, DENND4C, DNTTIP2, DTL, EHMT2, EIF4G1, EPB41L1, ERF, FAM76B, FOXK1, FXR2, FYRD1, GALNT7, GATAD2B, GOLGA4, GRAMD1A, GRB10, GTF3C1, GTSE1, KIF23, KIF24, KIF4A, KIFC3, KLHDC4, KMT2A, KRT10, LIMCH1, LMO7, LUC7L, MAP7D3, MAVS, MCM3AP, MED19, MET, MID1, MLLT6, MRTFB, MYLK, MYO15B, NBEAL2, NCOA7, NCOR2, NDRG1, NDRG3, PALLD, PFKFB2, PHIP, PHLDB1, PHRF1, PIKFYVE, PKP2, PLEC, PRPF3, PRPF38B, PUM1, RAB3GAP1, RBM34, RCC1, RSL1D1, RTKN, SETX, SIPA1L1, SIPA1L2, SLC4A1AP, SPATS2L, SRRM1, SRRM2, STAT1, STAT3, STAT4, STAT5B, SVIL, SYNE1, SYNPO, SYNPO2, SYNRG, TACC2, TAF4, TCF7L2, THOC2, TK1, TNS3, TNS4, TP53BP1, TRA2B, TRIM33, TRIP12, TSLIG2, TTC7A, VPS13B, WDR7, ZKSCAN8
Column: pnas.2412990122.sd02.xlsx-IFNa2_30min_PHOSPHO-GENE_NAMES

Genes (797): AAK1, ABCC1, ABCC2, ABCC3, ABCC4, ABL1, ABL2, ACACA, ACD, ACIN1, ACLY, ADAM9, ADCY6, ADD1, ADD2, ADSL, AEBP2, AFDN, AFF1, AFF4, AGFG1, AHCTF1, AHNAK, AHNAK2, AJUBA, AKAP10, AKAP11, AKAP12, AKAP13, AKR1C3, ALDH1A1, ALG3, ALKBH5, ANKHD1, ANKIB1, ANKRD17, ANLN, ANXA1, ANXA2, AP3D1, APC, ARAF, ARFGAP1, ARFGAP2, ARFIP1, ARHGAP1, ARHGAP12, ARHGAP21, ARHGAP39, ARHGAP5, ARHGEF1, ARHGEF11, ARHGEF12, ARHGEF18, ARHGEF26, ARHGEF28, ARID1A, ATAD2, ATG13, ATG2B, ATN1, ATP13A3, ATP2B1, ATRX, ATXN1, ATXN2, ATXN2L, BACC1, BAD, BAG3, BAIAP2L1, BASP1, BAZ1A, BAZ1B, BAZ2A, BCAS3, BCL2L12, BCL3, BCL9, BCLAF1, BICRA, BLTP3B, BOD1L1, BRAF, BRCA1, BRD2, BRD8, BRD9, BRF1, BUB1, BUD13, C19orf47, C2CD3, C2CD5, CAAP1, CAD, CALD1, CAMSAP1, CAMSAP2, CAPZA2, CARHSP1, CARMIL1, CARS1, CAV2, CAVIN2, CBX8, CCDC6, CCDC86, CCDC88A, CCNL1, CCNL2, CD2AP, CD44, CDC23, CDC25C, CDC5L, CDCA3, CDK1, CDK11B, CDK12, CDK13, CDK17, CDK5RAP2, CDKL5, CDV3, CENPB, CEP170, CEP170B, CFL1, CHAF1B, CHAMP1, CHD3, CHD4, CHD8, CHD9, CHLSN, CIC, CIT, CLASP1, CLASP2, CLIP1, CLK3, CLMN, CLSPN, CNKSR2, CNN3, CNNM3, CNOT12, CNOT2, COIL, COPA, CPEB4, CRTC1, CRTC3, CRYBG3, CSNK1D, CTCF, CTNND1, CTPS1, CTTN, CTTNBP2NL, CUL4B, CUX1, DAP, DAXX, DBN1, DBNL, DCP1A, DCP1B, DDX24, DDX39A, DDX54, DDX55, DDX59, DENND4C, DENND5A, DGCR8, DHX29, DIDO1, DKC1, DLG5, DLGAP4, DMTN, DMXL1, DNM1, DNMT1, DNTTIP2, DOCK5, DOCK7, DPYSL2, DYNC1LI1, EDC3, EFTUD2, EGFR, EHBP1, EHBP1L1, EIF3A, EIF3CL, EIF3G, EIF3J, EIF4B, EIF4ENIF1, EIF4G1, EIF4G3, EML4, EMSY, EP400, EPB41L1, EPHA2, EPN1, EPS15, EPS15L1, EPS8L2, ERBIN, ERC1, ERCC6, ERF, ERRFI1, ESCO2, ESF1, ESYT1, ESYT2, EVL, EXOC4, EZH2, FAM117B, FAM174C, FARP2, FASN, FBRS, FERMT2, FGD6, FHIP1B, FHOD1, FIP1L1, FKBP15, FLII, FLNA, FLNB, FLYWCH1, FMNL1, FNBP1L, FNBP4, FOSL2, FOXK1, FOXK2, FTH1, FTSJ3, FXR2, FYRD1, G3BP2, GAPDH, GATAD2B, GBF1, GCLC, GFPT1, GIGYF1, GIGYF2, GIT1, GOLGA4, GON4L, GPALPP1, GPATCH8, GPBP1, GPI, GPN1, GPRC5B, GPRC5C, GSK3A, GSK3B, GSS, GTF2I, H1-3, H1-4, H1-5, HASPIN, HAUS6, HDAC1, HDGFL2, HDLBP, HECTD1, HELZ, HGSNAT, HIRIP3, HNRNPA1, HNRNPF, HNRNPH1, HSPB1, HSPBP1, HTT, HUWE1, IBTK, INCENP, IQSEC1, IRF2BP1, IRF2BPL, IRS1, IRS2, ITGB1, ITPRID2, ITSN2, JADE1, JCAD, JPT1, KANK1, KANK2, KANSL1, KAT6A, KCMF1, KDM2A, KIAA1671, KIF18B, KIF1B, KIF20B, KIF23, KIF4A, KIFBP, KIRREL1, KLC1, KLC4, KLF10, KLF13, KMT2A, KMT2B, KMT2D, LARP1, LARP4, LARP4B, LARP6, LARP7, LATS1, LBH, LCOR, LIG1, LIMCH1, LIMD1, LIMK1, LMO7, LPIN2, LRP6, LRRFIP2, LSM11, LSM14A, LUC7L, MACF1, MAF1, MAP1B, MAP1S, MAP3K2, MAP3K20, MAP3K4, MAP4, MAP7, MAP7D1, MAP7D3, MAPK3, MARCKS, MARK3, MASTL, MATR3, MAVS, MCM2, MCM3AP, MED1, MED14, MEF2A, MEF2D, MEPCE, MGA, MIA2, MICAL3, MICALL2, MIDEAS, MINK1, MIS18BP1, MISP, MKI67, MLLT6, MLPH, MOCS2, MPDZ, MPHOSPH8, MPRIP, MRTFA, MTCL1, MTDH, MTFR1, MTMR3, MTSS2, MTUS1, MYBBP1A, MYC, MYCBP2, MYO1E, MYO9B, MYOF, NAV1, NAV3, NBEAL2, NBN, NCAPG, NCK1, NCKAP5L, NCOA3, NCOA6, NCOA7, NCOR1, NCOR2, NDRG1, NDRG3, NDUFV3, NEDD4L, NELFE, NFRKB, NFX1, NHERF1, NHS, NHSL1, NHSL3, NIBAN2, NIFK, NIPBL, NOP2, NOP53, NOP56, NOP58, NOSIP, NRCAM, NSD1, NSFL1C, NSRP1, NSUN2, NSUN5, NUMA1, NUP107, NUP133, NUP153, NUP188, NUP210, NUP214, NUP35, NUP98, NUSAP1, OGFR, ORC1, OSBPL3, OSBPL8, OTUD4, PABIR1, PAK2, PAK4, PALB2, PALLD, PANK2, PARD3, PARD3B, PARN, PARP12, PARP4, PATL1, PBK, PCBP1, PCBP2, PCDH9, PCF11, PCIF1, PCLO, PCM1, PCYT1A, PDCD4, PDE1C, PDHA1, PDLIM1, PDLIM2, PDS5B, PEA15, PEAK1, PELP1, PFDN5, PHACTR2, PHACTR4, PHC1, PHC3, PHF10, PHF12, PHF2, PHF6, PHIP, PHKA2, PHLDB1, PHLDB2, PHRF1, PI4KB, PIAS1, PIKFYVE, PIMREG, PKM, PKP4, PLCB3, PLCE1, PLCH1, PLEC, PLEKHA3, PLEKHA7, PLEKHG3, PLEKHM3, PNISR, PNKP, PNN, POGZ, POLA2, POLDIP3, POLR1G, POLR2A, POU2F1, PPFIA1, PPFIBP1, PPFIBP2, PPHLN1, PPIG, PPP1R10, PPP1R18, PPP1R35, PPP4R2, PRAG1, PRCC, PRDM2, PRKAB2, PRKRA, PROSER2, PRPF3, PRPF31, PRPF40B, PRR12, PRRC2A, PRRC2B, PRRC2C, PSMA5, PSME2, PSMF1, PTDSS1, PTK2, PTK2B, PTOV1, PTPN13, PTTG1, PUM1, PUM2, PXN, R3HDM2, RAB11FIP5, RAB12, RAB3GAP1, RABEP1, RABGAP1, RABL6, RAD18, RAF1, RAI1, RAI14, RALBP1, RALGAPA1, RALGAPB, RALGPS2, RANBP1, RANBP2, RANBP3, RAPH1, RAVER1, RB1, RB1CC1, RBBP6, RBBP8, RBL1, RBM12B, RBM14, RBM15, RBM15B, RBM26, RBM33, RBM6, RBMS2, RBMX, RC3H1, RELCH, REPS1, RFC1, RFX7, RGS3, RHBDF1, RHBDF2, RICTOR, RIF1, RNF169, RNPC3, RPL23A, RPL24, RPL4, RPLP0, RPP38, RPRD1B, RPRD2, RPS27, RPS3, RPS5, RPS6, RPS6KA4, RPTOR, RRAS, RRAS2, RREB1, RRP1B, RSF1, RSPO3, RSRC2, RTN4, SACK1H, SACS, SAFB2, SAMD11, SAMHD1, SAP30, SAP30BP, SASH1, SCAF1, SCML2, SCRIB, SEC16A, SETD2, SF3B1, SFSWAP, SGPP1, SH2D3A, SH3BP4, SH3BP5L, SHB, SHROOM1, SHROOM3, SHTN1, SIPA1L2, SIPA1L3, SIRT6, SKA3, SKIC2, SLC16A1, SLC3A2, SLC4A2, SLC4A7, SLC9A1, SLK, SLX4, SMARCAD1, SMARCC2, SMCR8, SMN1, SND1, SNIP1, SNTB2, SOCS6, SORBS3, SP100, SPAG9, SPAST, SPECC1, SPEN, SPINDOC, SRCAP, SRFBP1, SRPK2, SRRM1, SRRM2, SRSF1, SRSF10, SRSF2, SSB, SSH3, STAT1, STAT3, STAT5B, STAU1, STK10, STK11IP, STMN1, STRN, SUDS3, SUPT6H, SVIL, SYNM, SYNPO, SYNPO2, SYNRG, SZRD1, TACC1, TAF12, TANC2, TAOK1, TAOK3, TASOR, TBC1D10B, TBC1D17, TBC1D2B, TBC1D4, TBC1D5, TBC1D9B, TCF12, TCF20, TCOF1, TEAD3, TGS1, THRAP3, TJAP1, TJP1, TK1, TKT, TLN1, TMEM132A, TMEM51, TMX1, TNRC18, TNS3, TOM1, TOP2A, TOP2B, TOPORS, TOX4, TP53BP1, TP53BP2, TPX2, TRA2A, TRA2B, TRAFD1, TRERF1, TRIM28, TRIM47, TRIO, TRIP12, TSC1, TSC2, TSC22D4, TTC28, TTC7A, TTK, U2SURP, UBAP2L, UBR4, UBR5, ULK1, UNK, URI1, USP34, USP39, USP42, USP43, USP8, VAMP3, VDAC2, VIM, VIRMA, WASHC2A, WASHC2C, WASL, WDR62, WDR77, WIPF2, WIPI2, WRAP53, XRCC1, YAP1, YJU2B, YLPM1, YTHDC1, ZBTB21, ZC3H11A, ZC3H12A, ZC3H13, ZC3H14, ZC3H3, ZC3H4, ZC3HAV1, ZC3HC1, ZCCHC8, ZDHHC5, ZFHX3, ZFR, ZMYM2, ZMYND8, ZNF280C, ZNF318, ZNF326, ZNF574, ZNF609, ZNF652, ZNF687, ZNF800, ZRSR2, ZZEF1, ZZZ3
Column: pnas.2412990122.sd02.xlsx-IFNa2_90min_PHOSPHO-GENE_NAMES

Paper: PMC12002234 (part 1 of 6)
